Paper: PMC8947859
Source: Rummagene, which extracts columns of genes from supplementary tables. Genes are given as human symbols even where the study used another organism, and not in the table's order.

Column: main.nxml--Unnamed_0; main.nxml--Sectors; mmc1.docx-2-Stocks_1
Caption: hedging implications of the results through the hedging effectiveness scores. Summarising the results in **Table 2**  Minimum connectedness portfolio resultsConventional stocksCGCSFINHCINDOGTECUTIIslamic stocks
Genes (6): CTSG, CS, TEC, OGN, TCN1, AMBP

Column: mmc1.docx-1-Conventional_stocks
Caption: Multimedia component 1
Genes (7): CS, TEC, CTSG, TCN1, TDO2, OGN, AMBP
